Paper: PMC7970145
Source: Rummagene, which extracts columns of genes from supplementary tables. Genes are given as human symbols even where the study used another organism, and not in the table's order.

Column: main.nxml--HGNC_Gene_symbol; main.nxml--ensmbl_ID
Caption: 101-gene model, was obtained from elastic net modeling and contained a total of 27-genes (**Table 2**)  IO signature 27-gene listENSG00000189058ENSG00000106819ENSG00000271503ENSG00000169442ENSG00000139219ENSG00000169248ENSG00000156234ENSG00000138166ENSG00000054598ENSG00000100453ENSG00000166033ENSG00000131203ENSG00000110944ENSG00000078596ENSG00000117009ENSG00000186832ENSG00000115919ENSG00000261857ENSG00000240065ENSG00000107317ENSG00000133321ENSG00000136514ENSG00000143546ENSG00000104332ENSG00000100596ENSG00000145779ENSG00000121858
Genes (27): APOD ASPN CCL5 CD52 COL2A1 CXCL11 CXCL13 DUSP5 FOXC1 GZMB HTRA1 IDO1 IL23A ITM2A KMO KRT16 KYNU MIA PLAAT4 PSMB9 PTGDS RTP4 S100A8 SFRP1 SPTLC2 TNFAIP8 TNFSF10
